Paper: PMC6761642
Gene lists read by software from the paper's tables and supplementary files (Rummagene). Names were converted to human gene symbols, whatever the organism studied; row order is not kept.

Column: JAH3-8-e012617-s001.xlsx-Sheet1-Unnamed_8
Caption: Table S1. List of Proteins Identified From Extracellular Vesicle Sample Biological Set 1 by LC‐MS/MS Analysis. Please See Excel File  Click here for additional data file
Genes (926): COTL1, PSMD2, EGFR, RPL15, PRDX5, ATP5F1B, HSPD1, ADD1, FARSB, PRDX1, RHOG, CAD, RALGAPA1, CAPN2, PSMC4, TXNL1, CRYAB, RAB15, FASN, PNP, COL1A1, ACTA2, APOH, YWHAB, EIF2S1, PLS3, MAT2A, TBCB, VDAC1, VPS29, HUWE1, SEPTIN9, CFL1, PDCD1LG2, A1BG, GNB4, SLC4A7, ITGA3, ATL3, ENO1, PVR, CD248, IGFBP5, P4HB, TES, RPL8, MCAM, KRT5, GNA12, CCT7, TMOD3, NHERF1, F5, GPX3, LOXL2, NAV3, H2BC15, TALDO1, NCEH1, RPS5, KRT2, EPHB2, DNAH8, KRT13, TUBB4A, CALD1, THY1, LASP1, FLNC, SERPINC1, ACAA2, H3C1, PSMD5, PTX3, CLIC1, PSMC6, LRP1, ANXA2, MYDGF, CDH13, VDAC3, ATP1A2, CAP2, PDLIM5, NSF, CS, RPL36A, C7, NFASC, FERMT3, ARHGAP1, MYO1B, RPL32, KIF5B, PRXL2B, ACTR2, MT2A, ACTR3, KCTD12, KRT16, GPC1, VPS35, ARHGAP10, RPL5, RPS27A, AHSG, RPL3, ANXA8L1, MYO6, UBR4, VIM, UCHL1, DPYSL3, GAPDH, DDAH2, HSP90AB1, PLTP, HSPE1, DDX3X, STX4, A2M, SNX4, NAPA, ERP44, TLN2, PRDX3, SLC25A3, SRI, RPL11, AP3D1, SNX2, RNH1, RBP4, MMP14, GSN, HK1, RPSA, VNN1, EHD3, RFTN1, NAP1L1, TINAGL1, TSPAN14, ITGA2, HTRA1, MEP1A, LAMC1, LSM1, PSMB6, COX4I1, CCT3, SPICE1, LIMS4, CAPZB, RGN, SLC1A5, PRKCA, PGAM1, RPL10A, FN1, RAB2B, ITGA5, PGK1, IGFBP4, UGDH, TPM4, NOTCH3, SCP2, TUBB8, ALCAM, RAB23, SLC7A5, PHGDH, AKR1E2, SYT2, NIBAN2, PGLYRP2, PGLS, GMPPA, RAB21, COL5A2, TUBA8, SACM1L, PSMD13, DNAJC13, SUMO3, LIMA1, MARCKS, CAVIN1, AKR1B1, CAST, MFGE8, CACNA2D1, ASS1, TMSB10, CYFIP2, APOA4, LONP1, GART, EIF4A1, EPPK1, CTNNB1, NAT2, PICALM, LAMP2, FHL2, PRPS1L1, APPL2, ATP5IF1, SCRN1, GLUD1, C3, CUL4A, EHD4, CALM3, RPS13, RPL29, LTF, C4B_2, RPS14, TGFB1I1, PYGB, ADSL, ATP1B3, GDI2, NBEAL2, PRKAR1A, RHOQ, ALDH8A1, PRSS23, DYNC2LI1, PTMA, PFAS, GNB2, CPT1A, USP5, NQO1, TPBG, MAP2K2, B2M, PDGFRB, CAPZA1, EHD1, ALPL, ARPC1B, DNAJB4, HSP90AA1, PTTG1IP, LAMP1, SRP72, LYN, RAB8A, HADHA, MYL6, SLK, VCAN, HSPA6, HBA1, RPS23, NRAS, BPGM, COL1A2, MYH3, MVP, DGKA, DNM2, ATP6V0D1, ACO1, SERPINF2, P4HA1, ANXA7, KPNB1, GNB1, RPS16, GBE1, CCT6A, PCBP3, PTRH2, STUB1, NCKAP1, VPS33B, KRT85, CTTN, TAGLN2, SLC12A2, CSRP1, NME1-NME2, RPS18, PLCD1, PRAF2, LGALS1, RPL30, SNRPF, MDH2, NANS, GNAI2, TFRC, YWHAG, RPL35, RANGAP1, APOM, ALB, SEC31A, AK1, STXBP2, MAP1A, VCP, BSG, MND1, RPL24, ADK, CSPG4, AP2M1, IGSF8, RARS1, SQSTM1, SLC39A14, AKR1B10, DPYD, FAT1, RPLP1, ZC3HAV1, HSPA9, KRT1, COPA, BAG2, SAR1B, APOE, RPE, UACA, ATP1A1, GABARAPL2, PGM1, TMSB4X, ACTN1, DLST, C8B, UROD, AP1G1, ENO3, GSTP1, PPIA, HNRNPU, STIM2, G2E3, HSPA1L, PAFAH1B1, TPM1, RPS4X, DYNLL1, TPM3, LCORL, MYH10, GPR179, RAB14, PFN2, PSMA6, EIF5A2, LOXL4, MINK1, SLC22A7, PLEC, CMPK1, COX5B, YBX1, XPNPEP3, GANAB, RPS15A, VCL, LGALS3BP, PFKP, HLA-A, DLG1, GYS1, TUBA1C, SLC3A2, ARPC5, ACTN3, RPS7, FSCN1, RDX, RAB10, PLIN3, CLEC3B, LIN7A, FGG, HINT1, PSMC5, DARS1, PSMA7, ACTBL2, PRKACA, CYBRD1, CLTC, ARPC4-TTLL3, TGM2, EPRS1, EHD2, FERMT2, RPL6, PSMD11, MDH1, NDUFA8, FUBP3, LRRC59, WARS1, PLXNB2, EIF6, PRKACB, PTGES3, PYGM, PPP1CC, CCDC88C, ATP5F1A, FLOT2, PGD, C2orf80, CORO1A, PPFIBP1, YWHAE, TXNDC5, TSG101, CAVIN3, RPL13, TUBB3, HSPE1-MOB4, RPL22, PTPN18, TUBA4B, RPL12, CD36, CNKSR3, ARPC2, RPS20, PARK7, ACOT7, RAB5C, STAT1, SEPTIN7, SLC7A1, RECK, RPS2, ATP6V1A, RPL19, UQCRC1, C6, TPD52L2, KRT14, HSPA13, UBE2D3, DCXR, GPI, RPL21, RRAS2, PZP, CTNND1, MIF, FARP1, RACK1, ATP6V1B2, TLN1, ACAT2, CARS1, RPS11, ITGA2B, RAB5A, PCLO, PER3, LMAN2, SERPINH1, CD81, ATP1B1, PAFAH1B3, ANXA11, PEPD, KARS1, CAND1, LAMB3, ITIH2, DCTN2, DRG2, NOTCH2, SOD1, CYFIP1, PSMD1, SYNCRIP, CDC42BPB, RPS25, RPL26, EEF1D, STX7, CYB5R3, DYNC1H1, CD99, PSMA3, CBS, RPL27, HSPH1, MYOF, EPHA6, RNPEP, UQCRH, ATP2A2, TXNRD1, GFPT2, KRT15, MMP2, ATP2B4, HDHD2, NARS1, PSMD12, ANXA5, NDUFV2, TRIM4, DPYS, MRC2, PDCD6IP, UGP2, TNPO2, GSTO1, NPEPPS, AHNAK, ABCC1, WDR1, RPL10, THBS1, SSR3, HLA-C, TGFBI, ESYT1, SCFD1, GNA13, CHD4, KLC2, COL12A1, RAB7A, FAM114A1, GNAL, DMBT1, XPNPEP1, FHL1, AKR7A2, PCBP2, SND1, RAB27B, GJA1, AP3M1, PHB1, ERP29, PFN1, CARM1, RAB8B, OTUB1, PSMB4, SPEG, EPHA2, MFAP5, ITGAV, MYL12A, RAP1B, CDC42, ANKFY1, EIF2S3, SNX1, ADIRF, TUBA1B, UBAC2, DPYSL2, PYGL, YWHAQ, CEMIP, COPG2, ATP6V1E1, AHCYL2, F2, TJP1, THBS4, DSTN, HSPA8, EXOC8, PSAT1, RPS26, CDC37, S100A11, EEF1A1, ZNF562, VDAC2, ACTR1A, IMPDH2, RAP2B, BASP1, PSMB2, STXBP1, PGRMC2, SERPIND1, PLG, ST13, PRDX6, PGM3, ACO2, CDKN2A, TPI1, ANXA1, ARPC3, PDCD6, COPB1, DYNLRB1, ARPC1A, PCBP1, GNAS, NT5E, ARF4, ALDH1L2, CNTN1, AK2, AFP, LDHAL6A, RPL27A, COL3A1, CANX, PPP2R1A, ERMAP, ETF1, CYB5B, S100A10, YWHAZ, IGFBP7, CALR, CD59, ANXA4, RPL17-C18orf32, KRT84, B4GALT1, RAB11A, AP2A1, CAMK2G, RAB2A, VTN, IDH2, TNPO1, PSMC3, CBR1, FLNA, KIDINS220, RPS6, CDH2, ACTN2, COL6A3, EEF1G, IL6ST, TNC, CSTB, ESD, TULP2, AHNAK2, SLC38A2, CD44, AMY1A, RPS24, FMNL2, CTNNA2, VBP1, IARS1, CAP1, EPB41L2, AP2B1, RAB1B, ACTR1B, MYH9, S100A6, PDIA6, CAMK2D, NEK7, ITGA6, GLIPR2, KIRREL1, F13A1, GPC4, ITGB5, SPARC, ITGB1, EZR, CAT, TUBA4A, SEPTIN11, ELN, TRAP1, SCAF11, FBLN1, AHCY, RAI14, CARD14, RPS17, HBB, USP45, TKT, PXN, BST1, RAB35, FLNB, TUFM, PTPA, ARHGEF17, PABPC1, ITGA7, ACLY, C9, IDH1, ENG, RAB6B, FIGNL1, VASP, ACTA1, RAC2, RAN, GET3, ASNS, DMD, HSPG2, PPIB, TPM2, PSMD6, ILK, SLC25A5, LAMTOR1, COX5A, DCTN1, SH3BGRL3, SLC2A1, SPTBN1, CORO1B, PEAR1, ATP11C, EDIL3, ATIC, PSMC2, RTN4, RHOA, RPL4, COL6A1, CKAP4, RRAS, CALHM5, ITGA11, CALM2, S100A13, ANPEP, EXT1, UBA1, ENPP1, SNX3, EIF3I, DNAH10, YWHAH, RPL7A, CCT2, RALA, OLA1, RPL13A, CAPNS1, TUBB1, TPT1, RSU1, KRT9, XIRP2, PFDN2, MAPK3, RAD23B, RPL14, EIF3E, APOC3, MRGPRF, PAWR, AARS1, JCHAIN, C4A, ARL8B, PAFAH1B2, EEF2, CD9, AHRR, MAP1B, HBZ, AGRN, HSP90B1, BGN, PKM, RPLP0, TF, PSMD7, ALDOC, CLIC4, PALLD, MPRIP, ITGBL1, KRT7, HSPA4, RPS12, VPS45, RPL7, IQGAP1, ZNF43, CCT5, ACTB, EEF1B2, PDLIM4, CCT8, PSMC1, HPRT1, STX12, CDH11, ATP1A3, RPL38, GNG12, PARP4, CSNK2A1, SERPINE2, DDR2, GLRX, PHB2, MOB1B, ADH5, GC, CNP, CUL5, NECTIN2, F9, GRHPR, SERPINF1, STRAP, ADGRL4, KRT6A, VAT1, HADHB, POSTN, RAC1, TUBB, G6PD, GFPT1, HSPA1B, AGPAT1, GNA11, ABI3BP, HLA-B, TCP1, ITGB3, ACTN4, NNMT, HSPB1, PLAUR, TG, CAPZA2, EIF3C, ZYX, ANXA6, FAP, ATP2B1, IPO5, DNM1L, SPTAN1, TUBB6, CD47, TAGLN, ATP6V0A1, RAB5B, LDHB, LDHA, SNAP23, HNRNPK, DES, CCT4, BZW1, PGAM2, RPS9, HSPA5, SRM, CD276, ACADVL, KIF5A, SYNJ2BP-COX16, PTK7, ARHGDIA, RPS3A, NIBAN1, NID2, FBN1, ALDOA, RPS8, NRP1, ITGA8, VAMP3, PCOLCE, TXN, STOM, RPL18, MYO1C, HEBP1, FLG2, RAPH1, KRT10, RPLP2, MAP1LC3B, RAP1GDS1, PDIA3, KPNA5, GALK1, RAB1A, SEC24D, CUTA, DNM1, NEGR1, VARS1, PA2G4, CTNNA1, MTHFD1, MYL6B, FLII, PSMD3, PRDX2, PSMA4, PFKL, STIP1, LMO7, MSN, RASA3, CORO1C

Column: JAH3-8-e012617-s002.xlsx-Sheet1-Unnamed_8
Caption: Table S2. List of Proteins Identified From Extracellular Vesicle Sample Biological Set 2 by LC‐MS/MS Analysis. Please See Excel File  Click here for additional data file
Genes (373): GNB1, CFAP44, RYR3, MDH1, S100A6, TUBA1B, ANXA6, KIF5A, PGK1, RPN1, LCP1, PSMC5, F2, RPL13, ACTN4, UBA1, TUBB8, KRT1, PLS3, YWHAQ, TKT, RPL35, RPS14, TUBAL3, LDHA, ALB, KRT14, PGD, RNH1, RAB2A, RAB1A, WDR1, RAB11A, FN1, RPL19, RPL18A, TPM1, ATP4A, GNAI3, NACA, LGALS1, FLNB, SLC3A2, RAN, PPA1, HNRNPC, CAV1, NPTN, FHL2, TUBB4B, RPL5, RAC3, S100A11, COL3A1, AFP, ALDOA, DMBT1, NPM1, FKBP4, RPSA, RAB5B, CALR, SCARB2, KRT13, KRT5, ATP2B4, RAP1B, TSHZ3, CCT7, HSPA1L, MIF, FLNC, ALDOC, HSPB1, RPLP2, TLN2, MSN, GNA12, MYH9, LMNA, ENG, AHCY, COL1A2, PDIA3, PSAT1, RHOQ, DES, BAHD1, ALCAM, SNRNP70, PKM, MAP1A, CACNA2D1, ANXA11, TUBA1C, HLA-A, CALM3, RPL12, BSG, RHOA, CALU, LDHAL6A, ATP1A2, DYNC1H1, MTSS2, HBE1, RALY, APOA1, APOC3, ARHGDIB, VAPA, NUCLEOLIN, CANX, RPL8, TF, GPI, ANXA2, SLC16A3, RAB35, ITGB1, KRT17, H2AZ2, GNAS, ITGB3, CD59, TPI1, YWHAE, RPS2, TUBB3, HSPD1, RALA, ACTG1, VIM, CORO1A, HNRNPA2B1, ATP5F1B, RAB7A, HBA1, EIF4A1, KRT15, STIM2, HAUS5, TFRC, RPS12, PCBP3, DBN1, RACK1, NOL8, STOM, VDAC2, RPL11, RPLP0, HSPA5, GART, EEF1A1, RPS27L, GSN, LMNB1, ACTB, VCL, APOE, VAT1, IFIT5, APOH, ITGAV, PRDX5, YBX1, GC, YWHAZ, RAB10, RAB5C, ANXA1, DSTN, RAC2, FLNA, MYL6, HBB, ACTR3, TSPAN7, PFN1, CFL1, RPL7, PLEC, PCBP1, A2M, RPL15, SAR1B, ENO3, FUS, KRT2, CALD1, A1BG, GSTP1, KRT35, LRP1, ATP12A, FMC1, TMSB4X, MYL12A, EZR, HSPA9, GLG1, H3C4, CHMP4B, EDIL3, RPS3, SLC25A3, HNRNPAB, HNRNPA3, AMBP, GNB4, ATP2B1, C3, CCT6A, STIP1, MTHFD1, MYO15B, MYOF, HSP90AA1, RBBP4, GNG12, YBX3, SLC7A5, PGAM1, ARHGDIA, ACTA2, H2BC15, C4B_2, PGAM2, HSPA4, SLC25A5, SOD1, TAGLN, MVP, THY1, RRAS, RTN4, CD151, TPM2, RIGI, ACTN3, CAPNS1, GNAI2, P4HB, SUPT16H, SLC1A5, UGDH, SLC2A1, LTF, FRY, ENO1, COL1A1, YWHAB, CCT4, SH3BGRL3, DCD, CAPZA1, ARF3, NME1-NME2, FAP, ARF5, HMGB1, HNRNPD, HSPA8, ARF4, ABTB3, ANPEP, AHNAK, PHGDH, HNRNPL, XRCC5, RPS25, YWHAH, F5, SPTAN1, CYB5R3, PGRMC2, KRT9, ATP5F1A, RADIL, BASP1, DUT, SEPTIN1, DCTN2, PEA15, CD44, PLS1, TPM4, CLIC1, PEAK1, STMN1, RPL18, HSP90B1, EEF2, CHRD, HNRNPH1, CORO1C, H1-4, MFGE8, TUBG1, RPL27A, VCP, CDC42, AK7, TPM3, GDI2, PPIA, AKAP12, KRT6A, ACTN1, RPS8, ACTN2, TUBA4B, GAPDH, H1-5, KRT10, KRT4, HSPA6, ITIH2, ZYG11B, GNA14, PTMA, HNRNPK, PCNA, CLIC4, HSP90AB1, PDIA6, HNRNPU, AHSG, RPL4, FKBP3, PDCD6IP, H4C1, CD99, ATP1A1, HSPA1B, HNRNPA1, METAP2, SEC24A, LDHB, UBE2N, DPYSL2, TLN1, MARCKS, ATXN2L, CTNNA1, KPNB1, CKAP4, CLTC, HMGB2, PRDX1, TGM2, IQGAP1, VDAC1, YWHAG, HMGA1, TRAP1, SERPINF2, CAP1, MT2A, HLA-C, ARPC1B, DARS1, CALM2, HSPG2, ANXA5, DDX55, GMNC, PRKCSH, USP14, TUBB, NT5E, PHB2

Column: JAH3-8-e012617-s003.xlsx-Sheet1-99_elements_included_exclusively_in_Experiment_2
Caption: Table S3. List of Overlapping Proteins Identified From Two Biological Sets of Extracellular Vesicle Samples by LC‐MS/MS Analysis. Please See Excel File  Click here for additional data file
Genes (99): GMNC, KRT4, TSHZ3, RPS3, HNRNPA2B1, RPL18A, DCD, VAPA, GLG1, HMGB2, FMC1, NUCLEOLIN, H1-4, AKAP12, MYO15B, CHRD, FKBP3, PEAK1, HNRNPL, TUBG1, HMGA1, CAV1, GNAI3, PPA1, ARF3, H2AZ2, RAC3, KRT17, RIGI, HNRNPH1, TUBAL3, UBE2N, ABTB3, PEA15, NOL8, RALY, HNRNPA1, HAUS5, SEPTIN1, ZYG11B, PCNA, CHMP4B, ATP4A, LMNB1, RPS27L, LMNA, DUT, KRT35, HNRNPC, USP14, FRY, GNA14, MTSS2, HBE1, METAP2, BAHD1, RPN1, RBBP4, LCP1, HNRNPAB, SLC16A3, HMGB1, FKBP4, SEC24A, RADIL, NPTN, SCARB2, HNRNPD, NACA, AMBP, PRKCSH, ATP12A, ATXN2L, H4C1, TUBB4B, FUS, H3C4, CALU, DBN1, NPM1, PLS1, IFIT5, XRCC5, HNRNPA3, SNRNP70, STMN1, APOA1, AK7, ARHGDIB, CFAP44, H1-5, ARF5, DDX55, YBX3, CD151, ACTG1, TSPAN7, RYR3, SUPT16H

Column: JAH3-8-e012617-s003.xlsx-Sheet1-275_common_elements_in_Experiment_1_and_2
Caption: Table S3. List of Overlapping Proteins Identified From Two Biological Sets of Extracellular Vesicle Samples by LC‐MS/MS Analysis. Please See Excel File  Click here for additional data file
Genes (274): EDIL3, DYNC1H1, SLC25A5, F2, KRT5, CLTC, LRP1, HSPD1, HSP90AB1, LTF, ACTB, CCT6A, ALB, CAPZA1, TGM2, EIF4A1, KRT1, PCBP1, KIF5A, RAB2A, ITGAV, RACK1, FLNB, ACTN2, CALR, RAN, IQGAP1, MIF, LDHB, PKM, GSTP1, STIM2, RAC2, PTMA, RAB11A, HSPA8, ALCAM, TPI1, SLC25A3, ATP2B1, ANXA5, RPL19, AHSG, TLN2, VAT1, ARHGDIA, PGK1, MTHFD1, UBA1, RPS2, RAP1B, RPSA, RPL12, PCBP3, MYL6, EEF1A1, CALD1, PLEC, RAB35, YWHAE, MT2A, CFL1, VCL, GNAI2, RPS8, ARF4, ATP5F1A, PGRMC2, GC, PRDX5, HSPB1, TLN1, H2BC15, HLA-A, KPNB1, CD99, ITGB1, MSN, RAB7A, CALM3, ANXA11, SLC2A1, HBB, A1BG, HSPA9, ATP1A1, TKT, NT5E, RPL35, SOD1, SLC3A2, PDIA3, ENO1, HNRNPU, MARCKS, AFP, CCT4, ITGB3, PLS3, TRAP1, ANPEP, MDH1, SPTAN1, TUBA1B, DSTN, C4B_2, HSP90AA1, VCP, RPS12, TFRC, SLC1A5, PSAT1, ATP2B4, DARS1, LDHAL6A, HNRNPK, RPLP0, AHCY, PFN1, CD59, YWHAQ, RAB1A, SERPINF2, SLC7A5, CTNNA1, RAB10, DPYSL2, UGDH, CALM2, CD44, PGAM1, HSPA5, TMSB4X, ANXA1, APOE, CACNA2D1, CORO1A, TAGLN, KRT15, GNB1, ARPC1B, PRDX1, RPL13, HBA1, TUBA4B, RRAS, F5, FLNC, CORO1C, HSPG2, MAP1A, KRT6A, ALDOA, AHNAK, SAR1B, ATP1A2, CANX, RHOA, RPS14, ACTN4, MYL12A, RPL4, GNG12, CCT7, APOH, YWHAH, S100A11, ACTN1, ATP5F1B, CKAP4, RPL7, TPM4, NME1-NME2, BSG, KRT10, STIP1, FN1, HSPA1B, RAB5C, VDAC2, RPL11, FAP, TF, RALA, CYB5R3, MFGE8, TUBB8, S100A6, LDHA, HSPA1L, ENO3, TUBB3, GNA12, MYOF, RPL8, GNAS, CDC42, CLIC4, PGAM2, WDR1, HSPA6, GDI2, PDIA6, GAPDH, ANXA6, COL3A1, ITIH2, HSP90B1, RPLP2, CLIC1, RPL18, GART, COL1A1, APOC3, PSMC5, STOM, YWHAB, HLA-C, RTN4, TPM1, PGD, P4HB, EEF2, PDCD6IP, MVP, RPL27A, FLNA, LGALS1, FHL2, COL1A2, KRT2, ACTR3, KRT9, PPIA, YBX1, ALDOC, GNB4, TPM3, ACTN3, BASP1, VDAC1, YWHAG, PHB2, KRT14, YWHAZ, RNH1, RHOQ, ACTA2, TUBB, ENG, MYH9, TPM2, RPL5, GPI, RPL15, CAP1, RPS25, TUBA1C, GSN, THY1, DMBT1, CAPNS1, DES, RAB5B, PHGDH, HSPA4, ANXA2, A2M, DCTN2, SH3BGRL3, KRT13, VIM, C3, EZR

Column: JAH3-8-e012617-s003.xlsx-Sheet1-659_elements_included_exclusively_in_Experiment_1
Caption: Table S3. List of Overlapping Proteins Identified From Two Biological Sets of Extracellular Vesicle Samples by LC‐MS/MS Analysis. Please See Excel File  Click here for additional data file
Genes (652): RAB5A, ASNS, RAB21, EIF3C, EHD2, HEBP1, SYT2, RAPH1, GLUD1, UACA, TUFM, MEP1A, NPEPPS, ATP6V0D1, SERPIND1, RARS1, SRP72, PAFAH1B2, MOB1B, DGKA, PAFAH1B3, ARHGAP10, RAB14, ASS1, TALDO1, PZP, ALDH8A1, PSMA3, GPX3, SCAF11, GMPPA, AARS1, AP3D1, MDH2, TINAGL1, PALLD, RPL13A, DPYSL3, RAB15, DRG2, EIF2S3, RPS18, CTTN, RPS23, KARS1, AGRN, RFTN1, FMNL2, ILK, VPS45, FBN1, EIF3I, VNN1, PSMD5, RPS27A, CAND1, ADD1, NIBAN2, MND1, CARD14, RDX, HSPE1, MYO6, RNPEP, SCP2, PYGL, CSPG4, AP1G1, PEAR1, CYFIP1, EHD3, STAT1, GFPT1, CD36, TXNRD1, RAB1B, HUWE1, NANS, RPLP1, PRAF2, LRRC59, HSPA13, RAC1, GLRX, HADHB, H3C1, MFAP5, EPPK1, CAMK2G, RPL26, TBCB, ABCC1, PAWR, F13A1, ITGB5, UBR4, FBLN1, ATP5IF1, LSM1, COPA, DCTN1, ARPC5, PSMA7, EIF3E, ERP29, CYFIP2, AP2A1, TSPAN14, CDC42BPB, ADSL, PSMD6, SUMO3, ARPC4-TTLL3, DLST, MAP1B, ESYT1, FAT1, NHERF1, SNX3, MMP2, APPL2, SNRPF, LONP1, ZC3HAV1, SQSTM1, FSCN1, RAD23B, IL6ST, PGM1, GPR179, ITGA8, STX12, WARS1, PTRH2, SPTBN1, CCT2, F9, LOXL4, ITGBL1, MAPK3, CNTN1, DYNLRB1, PFN2, TNPO2, PARK7, CAVIN1, PGM3, TSG101, IPO5, DNAH10, RPS20, RPS16, PRKCA, CARM1, RPS13, RPL3, GBE1, RAB8A, LIN7A, ATP6V1E1, C2orf80, IGSF8, KIF5B, COX4I1, RANGAP1, OLA1, PGLS, EPB41L2, HSPH1, STXBP2, RAB6B, EEF1D, LAMP1, VASP, PTX3, HSPE1-MOB4, PPIB, PGLYRP2, NFASC, ACOT7, RPL27, PRDX2, PSMB6, SACM1L, TPBG, PFKP, PTGES3, RPL29, ANXA7, GLIPR2, CDC37, LAMP2, VPS33B, HBZ, RPS15A, STRAP, TPT1, COPB1, CAPZA2, B2M, PTPA, CS, RPL14, RPS26, OTUB1, EGFR, NIBAN1, PLAUR, AK1, RECK, MRGPRF, AHNAK2, COL6A3, FIGNL1, RPL7A, PSMD7, SERPINE2, LIMA1, TJP1, KCTD12, AP2B1, TAGLN2, ITGA11, BZW1, ATL3, KLC2, USP5, RPE, RPS4X, BGN, COPG2, PSMC3, DCXR, RPS6, CUTA, EIF6, PCLO, ACO2, GNAL, JCHAIN, CTNND1, DYNC2LI1, VCAN, ACO1, AKR1B10, RPL10A, B4GALT1, NSF, NRAS, PRKACA, EIF2S1, PHB1, NQO1, CRYAB, PYGB, LGALS3BP, PTTG1IP, COL6A1, ACLY, S100A10, TCP1, ITGA7, FERMT2, ST13, HTRA1, RPL21, XIRP2, CSRP1, THBS1, ALDH1L2, PICALM, ACTR1A, GSTO1, C7, DYNLL1, SLC38A2, UROD, NCKAP1, MCAM, CAT, RPL10, EHD1, NARS1, ITGA2B, LAMC1, NAP1L1, PAFAH1B1, SLC7A1, ETF1, EXOC8, SPARC, DDR2, PLXNB2, COX5A, CAP2, PSMD11, TUBB1, BST1, DNAJB4, STXBP1, PDGFRB, PLIN3, CSTB, SEPTIN9, STX4, FARP1, GANAB, DPYS, STUB1, FARSB, KRT7, TULP2, SEC24D, PFKL, SERPINC1, PSMD12, HINT1, PSMC2, RPS24, CYB5B, ACTA1, ACTBL2, HK1, LMAN2, TNPO1, PVR, ARHGAP1, PRSS23, MYH3, FLG2, MYH10, GET3, ITGA5, ZNF562, PSMD1, RPL17-C18orf32, RAB8B, RPL32, PRKACB, SERPINH1, IDH1, G6PD, COX5B, SYNCRIP, ADH5, THBS4, CAPN2, FAM114A1, FLOT2, CUL5, TG, DNM2, FUBP3, PCOLCE, SNX2, FASN, ENPP1, LMO7, VDAC3, SND1, ZNF43, PRXL2B, PPP2R1A, IMPDH2, UBAC2, SLC22A7, FGG, PSMD13, CDKN2A, SRM, BPGM, RPL22, TNC, GJA1, CBS, C8B, RAI14, EPHB2, NDUFA8, PDCD6, MINK1, TXNL1, CTNNB1, STX7, ESD, HDHD2, LAMTOR1, PRDX3, ANXA4, CORO1B, MAT2A, APOA4, PPP1CC, VBP1, VTN, AKR1B1, ATP6V1A, CD81, CARS1, ABI3BP, PRDX6, NAV3, XPNPEP3, ANKFY1, CAPZB, TPD52L2, ZYX, RPL36A, IGFBP4, RPS9, XPNPEP1, RPS11, PRPS1L1, UQCRH, MAP2K2, CD248, DNAH8, CD9, ATP2A2, ADIRF, AKR7A2, AHCYL2, HPRT1, EXT1, DDX3X, ERP44, PDCD1LG2, LOXL2, CPT1A, KIDINS220, EHD4, RAB27B, ITGA3, CAST, C4A, TUBB4A, SPICE1, ATP11C, TMSB10, PDLIM4, GNA13, PSMC6, CDH13, ITGA6, PLTP, SLC39A14, CUL4A, RSU1, RGN, ATP6V1B2, DPYD, ADGRL4, FHL1, TXN, NNMT, SPEG, CTNNA2, PSMB2, ATP1B1, RHOG, CDH11, SLK, AP3M1, CEMIP, VPS35, ACTR1B, PNP, ACAA2, TMOD3, GPC1, MYL6B, UCHL1, PSMC1, CYBRD1, CBR1, RRAS2, CCT3, APOM, ARPC1A, C6, P4HA1, FERMT3, DMD, CHD4, GYS1, LAMB3, POSTN, IGFBP7, MYDGF, ACTR2, G2E3, PDLIM5, UBE2D3, MAP1LC3B, PLCD1, TUBA8, GNA11, ARHGEF17, SRI, TGFBI, KRT84, KIRREL1, RPL6, TUBB6, PPFIBP1, CNP, PER3, NAPA, TES, GPC4, NEGR1, TGFB1I1, PSMA6, NECTIN2, ACADVL, PSMD2, VPS29, SERPINF1, ACAT2, DNM1, PSMA4, LCORL, RPL38, DLG1, PFDN2, RAB2B, MYO1C, CMPK1, NEK7, LASP1, PEPD, RPS7, EPHA2, IGFBP5, AP2M1, PSMC4, NAT2, PTPN18, SLC4A7, TXNDC5, CAMK2D, ELN, MPRIP, MYO1B, VARS1, AKR1E2, RAB23, HLA-B, S100A13, CD276, SEPTIN7, C9, ALPL, SEC31A, CSNK2A1, AMY1A, NRP1, NCEH1, SCFD1, NOTCH2, GNB2, PSMB4, COTL1, KRT85, BAG2, ANXA8L1, TUBA4A, SNX4, CAVIN3, ATP6V0A1, ATIC, ATP1B3, CALHM5, SYNJ2BP-COX16, NBEAL2, MMP14, ARPC3, EIF5A2, DDAH2, SEPTIN11, ADK, ITGA2, PTK7, LYN, RPS3A, ERMAP, CNKSR3, SNX1, MRC2, ARL8B, DNM1L, NDUFV2, PCBP2, COL5A2, ARPC2, CLEC3B, CCT8, RASA3, RBP4, UQCRC1, CCT5, RAP1GDS1, SSR3, PARP4, PA2G4, RALGAPA1, PSMD3, AGPAT1, GRHPR, PFAS, PLG, IARS1, NID2, RPL30, EEF1B2, PYGM, CD47, GFPT2, AK2, GALK1, KRT16, COL12A1, NOTCH3, EPRS1, SLC12A2, EPHA6, SNAP23, RPS17, RPS5, HADHA, EEF1G, ATP1A3, AHRR, FLII, DNAJC13, CAD, IDH2, CCDC88C, SCRN1, RPL24, RAP2B, GABARAPL2, LIMS4, PXN, VAMP3, PABPC1, UGP2, TRIM4, PRKAR1A, USP45, KPNA5, CDH2
